Paper: PMC3637816
Gene lists read by software from the paper's tables and supplementary files (Rummagene). Names were converted to human gene symbols, whatever the organism studied; row order is not kept.

Column: 2050-6511-14-23.nxml--Name_of_transporter
Caption: and a decrease in Gln efflux mediated by Systems N, ASC and L (Table **1**)  Manganese involvement in glutamine/glutamate-GABA cycle: disruption of glutamine and glutamate transportersGlutamine transporterSNAT3SNAT2ASCT2LAT2GLASTGLT-1
Genes (6): LAT2, SLC1A2, SLC1A3, SLC1A5, SLC38A2, SLC38A3
